Paper: PMC8266365 (part 2 of 3)
Source: Rummagene, which extracts columns of genes from supplementary tables. Genes are given as human symbols even where the study used another organism, and not in the table's order.

Column: aging-13-203194-s004.xls-Region-Associated_Genesets-FETALBIASED_Regions_FETALBIASED_Promoter_Intersects
Caption: in adult (top) or fetal (bottom) tissues. First five autosomes shown (see Supplementary Figure **2**)
Genes (2261): C12orf60 GARNL3 LMCD1 NDC80 TGFBI HSPB2 SETBP1 RAD9B SPDL1 EDIL3 SREK1 HNRNPA3 NIBAN2 ELMO1 RPS24 HINT3 FRMD3 ITGB1 BOD1L1 ASAP2 MAP3K1 BNIP1 DOCK9 IFIT5 ISCU MARS2 TMOD1 ATP6V0E1 ZC3H11A SCG3 MTHFD2L DOP1A SLC2A2 SQLE STX16 COL5A2 MCFD2 ACAD11 POLE3 PDHX NUCKS1 SMG6 CPA1 MSL3 VTA1 ABT1 PROX1 SH3RF1 FGF12 TMEM79 CD36 RFTN1 CEBPD CEP57L1 RGS8 FN1 ATAD2 SF3B5 MYCBP2 YEATS4 IMPA1 LTBP1 RTKN2 ZIC2 HABP4 NR3C1 CGNL1 FAS PRIM2 RHOBTB1 APBB2 SWAP70 PCDH9 LYPD6B STARD4 ACP6 CCNT2 LGALSL ARID5B ORC5 PPIL6 ARHGDIB PHLDA1 TMEM69 PKP4 IL6 CPED1 KIF26B TMEM41A ATP6V1A PHF19 ATL1 PSME4 EFEMP1 DNM1L TBR1 PDGFRL RNF217 SH3BGRL2 MEAK7 H2AC21 TERF1 THBS1 KLHL38 VAV3 EFCAB11 TGIF1 JMJD1C CLDND1 SNAI1 PICALM N4BP2L2 ZMYND8 INHA LIG4 MFHAS1 SENP7 HOXB9 BAG4 CXCR4 TRIM27 ZNF385B TRMT5 KCNIP1 PEX26 RBM47 USP28 CLTC TNPO1 RAPGEF1 NDUFB3 PLEKHO2 HDAC9 NMNAT2 APOBEC4 DOCK4 ZSWIM6 UBE2H PLXNC1 H3C4 REEP1 POLR1F PLCB1 SLIT3 NAP1L5 CRPPA IRF2BP2 INTS12 ADHFE1 DPM2 MEX3B RAD1 CPOX CYP39A1 NAV3 TMEM64 GAP43 GYG1 LPAR1 LRRTM2 ZNF521 OIP5 JKAMP CNOT7 LDHB SH3D19 ITGA2 TFDP2 SCLT1 RPL26L1 MSANTD4 MAP4K5 CRIM1 TTC21B ATP5IF1 GASK1B CCDC80 LIX1 CCDC141 NFKBIZ CDC50A NSA2 ANAPC13 LAMC1 UCP1 ZBTB20 DHRS12 SBF2 RWDD3 MRPS18A LNPEP LAPTM4A ABHD3 SNX13 LMBRD2 H4C8 FBXL18 SOWAHC PRKCA DDX60 AFAP1 TES REV3L UFSP2 CEBPB CXCL2 PSMB3 ENKUR MTBP WDR31 PERP HSPB8 COX7A2 RNF24 YTHDC2 XRCC4 ANTXR1 TBC1D1 NUP54 CEP97 NENF ENPP1 EZR GHR MYH15 HEATR5A GLRA1 SLC12A6 ZFP91 HOXD11 HTRA4 NEK7 ATP5PF FBXW2 LSG1 PABIR1 TEAD4 APCDD1 MAP2 ARFIP1 TIGD3 BBS12 MPC2 TM4SF4 ALDH1L2 NOX4 SLC38A2 NARS1 SPAG1 SLC4A4 PLEKHG1 NAA20 TBC1D19 ZC2HC1B PALM2AKAP2 MFSD6 SLC9C1 RERE PALD1 GMFB MRPL50 PDE7B PSMD6 RREB1 PCGF2 ANXA2 CACNB2 CLGN CDH6 MAGI2 NOD1 RAP2B YAE1 PDGFRA TBX2 TOMM7 CTTNBP2 CPB1 GALNT5 LIMCH1 NFKB1 TRIO COL3A1 KCTD18 CORIN HOXD12 USP38 ITGB6 NID2 SPATA24 PMP2 FILIP1 F3 NOP10 HOXA4 ARHGAP20 TMEM106C DHRS3 TSN ADAMTS12 LDLRAD3 PPFIBP1 PLEKHA8 CYSLTR2 EXO1 QTMAN TYMS COLEC12 NHLRC1 SCAMP1 B3GNT2 FRMD8 COPZ1 VIM NELFCD SP4 ADAMTS14 E2F8 SCN3A GPD2 SNX30 PGAP4 ACYP2 LEFTY1 MAP4K3 JRKL SIL1 GNS CNOT2 HECTD1 IFT81 VCPIP1 BTBD8 DAB2 NFE2 SREBF1 RAVER2 MAN2A1 IPO9 CKAP4 COL4A1 NCOA2 NIPSNAP3A SLC25A15 RNF152 H3C8 ZSCAN30 CTNNBL1 FBP1 CD58 CDC50B STK39 NUDT17 CXCL1 OXNAD1 VPS37A FZD4 TTLL7 PPA2 AJUBA ARAP1 MSMO1 USP18 CACHD1 KANK1 SLC7A11 NAB1 FOSL2 DIRAS3 RASGRP3 ANKRD34A TMEM44 ITPRID2 BTG3 TNFRSF11B SPESP1 RCBTB2 MTFMT SRD5A3 ANKRA2 YPEL2 ERAP2 MYL12B ATF7IP DERA NKAIN2 COL1A2 ZNHIT6 EFS SLC9B2 STK11IP SSR3 RBM20 BRWD1 STAT4 ABHD13 STAR KRR1 PON3 GALNT4 PHF6 SPRYD7 MDH1B PJVK ARRDC3 CTSZ SUPT3H GCFC2 C8orf48 MBNL2 WNT5A AP2S1 PHTF2 RSPH3 TUBA1C TBCC UBE3D ENTREP1 PRICKLE1 NEUROG2 MB PI4K2B MANSC1 HNMT DNAI4 COL25A1 SUV39H2 PRDM11 HOXA1 PDP1 RAB31 SLC2A13 EFCAB13 CHD4 MATR3 BBOX1 DPH6 SUCLA2 NFU1 RB1 TSLIG3B APOO BMI1 FGL2 PTEN DYRK2 HNRNPA1 PPIP5K2 CLN6 GPR135 RTN4 YY1 RCBTB1 PTPN12 SCN8A FHL1 PRMT5 CLASP1 TASOR2 ANKRD35 SH2D4A CDC7 ZNF280D FGR RGS4 CNIH1 EDNRA GSTO1 FOXP2 KCNN3 CCDC28A FAM53B ANXA13 SERPINB1 RSAD1 DSE CBX5 MAB21L3 TYW5 ZNF516 ARHGAP24 SLC25A27 NAT2 NT5DC1 TAF2 FOXG1 MCM3 VLDLR SOBP AGR3 SAMD12 DUSP6 STT3B METTL4 TNC ASB4 FGD4 RASAL2 PRDM6 RPL37A GCH1 ZNF737 SPTBN1 MRPL33 CRIPT FGGY HAT1 PRKG1 RSPH4A TNFSF4 BDNF TMEM8B NRP1 TDO2 NUAK1 GNA14 ENPEP SERPINB9 STK17B IGF1R MIDEAS TLN2 SKA2 KANK4 CD164 IRAG1 CASQ2 JAK1 LHX2 ACVR1C SMPDL3A MLLT3 TPM1 LYL1 PTN KIF13A ERGIC1 ZFHX4 CASP6 CASP8 ZFAND3 MAP3K5 LTV1 JUN L3HYPDH PYGL IRF2 SMC3 TUBA8 FLNB USP45 ULK4 PTK2 ZNF277 SYT1 RNF149 CXorf58 CAPZA2 HMGA2 PGM2 GPX3 PLEKHG3 SRP9 PMF1-BGLAP PDS5B BMP2K AKTIP ARHGEF28 SREK1IP1 RTN2 NIT2 LMOD3 KCNJ8 LRCH1 MED4 PEAK1 DLST DTWD2 OSBPL3 RCN2 CSGALNACT1 CISD2 PRDX3 SHOC2 CTSO FGFR1OP2 SNAPC1 RNLS LRP2 CLDN11 VEGFC YES1 AKIRIN2 TTF2 PLEKHA2 STK24 RPS3A PLCXD2 CXXC4 CLCA2 LAMA4 OXSM FBXO34 ZNF572 KCNMB4 BEND3 ARHGEF37 EXT1 LDB2 NAMPT SLC25A44 GFM2 RAD52 CSRP1 GID4 PLCXD3 WNK1 ATF7 HMG20A CALD1 BBIP1 HPGD CDNF HOXB6 DGKZ TCEANC CBX1 SORBS1 DMAC2L SLC18B1 RASA1 NHLRC3 ALDH1A1 SMAD5 BAALC PIK3R4 LAYN ADAT2 JPH1 VAPA MYZAP FBH1 HERC3 BRIX1 H3-3A LUM GAB1 ITGB3BP DST PAX6 CITED2 CDH16 ABI3BP ANGPT1 NT5C3A NAAA SOCS1 INTS8 NAA35 ETV6 CCDC60 RNF2 INKA2 SLCO3A1 VCAM1 CCDC112 H3C1 MNAT1 FAM216A FMNL2 SNCAIP HAND2 TMEM160 HOXB3 BPGM DLX6 TMPRSS7 SNX24 EDN1 MRPS30 DENND2B ING3 NPNT SACS PRR11 RYBP ACIN1 TCIM TMSB4X CEP44 KLHL2 CLUL1 DNAJC1 FERMT1 ASAP1 HERPUD2 ZBTB10 PCBD1 GDAP1 PRSS12 LSAMP SMG8 EEA1 TP53BP2 EFCAB5 THNSL1 PCYOX1L KLF12 BICC1 ACTN2 SNX2 ITPR1 ANXA1 ALDH1B1 PFKM DR1 SLC2A1 ETS2 TXNL1 CARD6 TMEM63C ABCA5 EID3 AUNIP DIP2B MED24 FIBIN ZBED11 PDLIM5 ST3GAL6 DCLK2 ZSCAN9 LRRC46 TRIM2 SEC61B KL ASCC1 HSPA8 ABCA1 BCL2L2 RAB18 TARS1 FBXL22 FBXO8 CDH11 PIGY MYLIP TTC27 NGLY1 HGF UBE2E2 FAM185A CREBL2 CLASP2 SLC35C1 WDR38 ZHX2 KMT2E CREB3L2 PITPNC1 CLDN1 WIPI2 WEE1 BMPER SCARB2 ANXA4 ANKRD37 CLK1 DMTF1 ZNF704 MAN2A2 FANCC CH25H NAA50 SSBP2 ADD3 EMILIN2 ACCS WDR7 VPS29 TRIQK RBM45 USP47 SLC14A2 SLC35A5 DUSP19 UTP15 WASF2 JAKMIP2 H4C1 HOXB5 HOXB2 MRPL10 ARHGAP18 KAT6B LRIG1 EMID1 FXN LCLAT1 LIPA GFM1 ATG3 MRTFA RCN1 TOPORS PSD3 RHEBL1 TMEM198 NOX5 ARHGAP26 KIF1B FRAS1 TATDN1 ZNF608 NUSAP1 S1PR1 ESR2 LTN1 ERMN WIF1 MTPAP TCF7L1 RCAN1 GNG12 ROR1 IFIH1 ASAH1 TRAK2 SPC25 SYT4 CCDC50 H2BC5 ATP1A1 PIAS3 MYSM1 TRIB2 CAPS2 DTD2 RDX RASSF8 DLGAP5 TSFM IGFBP3 OTULINL STXBP3 FOXN3 NPAS3 SOWAHB IRF1 PRKCH C8orf44-SGK3 PFDN4 C4orf36 TARBP1 TGFBR2 KBTBD7 MGST2 PFKFB3 ZNF431 GLOD4 DHH SCD5 TRIM13 CCDC110 FEM1B MDK MACC1 STRAP PHLPP1 IFT43 DDAH1 AKAP12 TBC1D23 CWC27 CCNE2 BTAF1 CEP290 KCNE4 KLF3 MEST VPS54 KPNA2 COL27A1 WWC2 METTL25 LEPROT UBE2E1 WFIKKN2 FAM174C DCTN4 ZNRF3 AKAP7 ARGLU1 SPEF1 MTMR2 FBXO16 CD82 PSMC3IP INTS6 HOXA5 ASIC4 PPP2R1B MSRB3 HBP1 LIMA1 LEFTY2 UTP25 HOXA7 NDUFV2 KLF6 RHEB SYNPO2 PPIB TCP11L2 CDADC1 CEP57 CMSS1 FRY GSTCD FAM91A1 PDE4B ENDOD1 TMEM144 TMEM192 AP1G2 STXBP6 PCGF5 AHDC1 XPNPEP1 C1orf162 FEM1C FOXP1 POU4F1 THOC1 CD47 GOLM2 CEP41 CTBS SIK2 ITGB8 NCOA3 DISP1 KCNS2 CHD2 ECM2 ANTXR2 CLOCK INTS9 AP1AR ALG14 MAP2K6 SERINC5 UNC80 CENPF VEZF1 ITGB1BP1 MCIDAS DENND3 SYPL1 ETFDH CRADD KLHL31 NUFIP1 ATXN1 SLC38A10 GSX2 PRPF40A NEURL1B RPS13 MND1 KCTD9 HSPA14 OTUD6B ATR FZD3 COBL SFR1 SGIP1 UBE2D2 ZBED6 SCG2 ZNF300 DOCK10 STARD3NL ITGA1 COL6A3 TANC1 AMZ2 HDHD3 RHOQ RAB8B CLEC7A CPA4 ZBTB25 BACH2 DNAJC18 BEND6 TOP2A AFG2A PLXDC2 ERLIN2 TOX SERP2 FHL2 CPSF3 SESN1 TMEM184C EXTL1 UBE2N GSTZ1 ZBTB16 PELO TSPAN9 DPT TMEM140 INTS10 HPSE2 L2HGDH PHLDB2 TUBE1 APOL2 BCL2 ZNF485 GPR19 TSPYL4 MTHFR CLN5 EEPD1 AK4 PTGFRN MTCH1 IGFBP5 IDO1 CAPZB TPD52 ATP5PO RRAGA ZNF483 LYPLAL1 DENND4A ARHGAP10 EPB41L2 STC1 CDIN1 ZDHHC13 ANKRD22 ATP13A4 ARHGAP29 STAMBPL1 RAI1 NAPG CDC42EP3 CDK15 KLF14 GOSR2 DRAM1 POLR2K ROCK1 RBM22 MRPS35 RPL24 LYSMD3 DTNBP1 UGGT2 ZIC1 RIN2 PPARGC1A ZNF397 GCA NRDE2 USP16 HIVEP1 ABCA9 DNAJC21 KBTBD4 GPALPP1 NFRKB PTX3 ZFC3H1 CCDC148 SSH2 HPS1 GTF2F2 SIK3 ADRA1A USPL1 BMAL2 KLLN ARMC2 NR2F1 WLS PPP1R3B FYN MANBAL SSH1 SLC5A3 RPL7 SUMF1 PIP5K1B HOXD1 CDK1 MECOM NGRN SLC20A2 ARHGEF3 GLRB ELAVL2 PIM1 MYO10 BAMBI TESC PPM1N SRSF1 FSTL1 FIP1L1 EMP1 MCRS1 USP3 ATG16L2 SMAD3 ZDHHC21 BHLHE40 H3C6 ZFP64 RALGPS2 LNX1 NAP1L1 MBLAC2 SCN2A PTPN13 BTG2 FNDC3A BCO2 MRPS27 PLAGL1 CDKAL1 RPL37 AP3B1 ID2 H2AC12 ARHGAP21 NECAB3 SLK PDZRN3 MEIS2 GABPA AHR ARHGAP42 MAML2 ATP6V1E2 CDK14 LPAR3 CCDC32 B3GALT2 RBKS RAP2A BCAT1 P2RY2 CCDC152 N4BP2L1 ZBTB34 FOXO1 C3orf52 NIBAN1 PAPPA ZBTB2 PHOX2B CACNA2D1 IFIT2 ZEB2 DENND5A FAM227B NTS DTNA CNN3 TTN RBM26 CYREN ALCAM GDPD1 EBPL IL6ST MCTP1 CHST3 PRRX1 CRYBG3 TMEM50A MALT1 UBE2V1 RAD51C SP8 RELL1 P2RY6 MACF1 SMUG1 SCAF1 ARMC10 LBH KLHL42 INHBA EVX2 ELL2 NUFIP2 LMO4 DEPDC1 HEATR1 NXPE3 GGCT PAIP2 TSPAN5 MAP1LC3B2 FAR2 GNA12 SCAF8 TYW2 LLPH LRRCC1 JAG1 CELF2 METTL14 TFAP4 PLEKHM3 PIP4K2A CCDC146 COL28A1 ZDHHC14 IL12A CCNH IL36R H2AC18 CENPL SCARB1 TMEM14B RIPK2 SF3B4 SNRPD3 STK38L MYCBPAP TRMT11 SPAG17 QKI OVCA2 FAM149B1 H2AC14 CREM B4GALT5 FNDC9 TNS3 PMF1 FARP1 IFNGR2 SRBD1 ZNF165 GSR MIER1 SMNDC1 FAM13B PIBF1 CLEC16A SLC4A7 LURAP1L GNG5 ZFYVE26 TIGD4 HOXD9 CCDC82 IRS1 SULT1C4 ZNF143 ARHGAP6 ZFHX3 REEP3 PDLIM1 LRIG3 METAP1 SAMD5 KDR DNAJC15 H4C16 C4orf33 CCDC88A RCAN2 E2F7 OXR1 PLCB4 GUCY1A2 RPF2 RRBP1 FMO4 NRIP1 MED13L ARPC5 TFB1M SEC24D SDC2 TCF12 SLC12A2 FHOD3 ENC1 SNX9 FBXW7 LRRC4 FER TMBIM4 APH1B MCC ACVR1 ERI1 NLGN1 DSCC1 ALDH7A1 OGFOD2 DAAM1 MLNR CPVL TINAG SPOCK2 CUEDC1 NUP160 USP46 C9orf43 STC2 ERC1 KPNB1 ITGA11 BCL2L2-PABPN1 MAST4 POLR3GL MAPKAPK2 CAMK4 UBAP1 RANBP3L FLACC1 CLVS1 CDCA2 PGRMC2 BRCA2 SRR FASTKD2 PIGC TNIK JAZF1 H1-3 MRPS31 PPP1R9A THUMPD1 CNOT6L DLAT SDAD1 H2BC21 OTUD7B TEAD1 KREMEN1 CA12 BOLA1 ZNF189 ADAMTS5 PAIP1 LEPR ZNF217 FGF18 RAB2A CPEB4 PARD3B TTC23 PLXNA2 EIF2B2 PJA2 ITIH2 CDH24 EFNB2 CHD9 CCNL1 TMEM100 ZIC4 TEX14 HYCC2 AMPD3 OPA1 CPA5 DPH5 SEPSECS NUDT13 VCAN KIF13B TDRD3 STAT1 TRDMT1 SLC2A8 MEF2A PDK4 ZNF706 ELF1 MAP4K4 CABCOCO1 MED21 POPDC3 KAT2B MTMR7 RASSF6 SEMA6A RFESD IGSF3 NR4A2 LAPTM4B ZNF24 PLOD2 ADAMTS19 FAM20A MTFR1L ZMIZ1 DUSP16 RAB23 KNOP1 LAMC2 RAD51B CCDC91 NFE2L1 TUBA1A FJX1 SLC40A1 TCF7L2 MAGI1 GPC5 CHST14 H2AC20 POC1B SMG7 DNAJC10 PLK2 SPATS2L HOXA13 ANKMY2 OSR1 CORO1C MSI2 C10orf67 CAV2 FAM76B EIF4G2 HES1 CAMK1G NRBF2 ACYP1 TMEM259 CBR4 RELT SCHIP1 ECH1 ZBTB26 POMT2 DCTN6 NECAB1 LHFPL6 DERL1 CASD1 HOXB13 PLCL1 IQCH HOXB8 ARHGEF38 PLEKHF2 HEBP1 MATN2 COPZ2 MLPH C11orf52 RPUSD2 SLC1A2 ADIPOR2 NCALD CAAP1 SEC11C PTPRG DLX5 SLX4IP TMEM41B CHRNA1 RSPO2 GLCCI1 FERMT2 MTMR12 ANKS1A SPARCL1 STARD10 PPIC GLIPR1L2 GULP1 MRPS28 KCNJ2 SRP19 TRIM66 POPDC2 SMURF2 CHD7 FAM184A IVNS1ABP IKBIP TMEM60 LYSMD4 RNASEH2B MANBA TBX18 ZC2HC1C GLRX SLC4A10 GTF2E2 SHOX2 ALOX5 PROSER1 PRELID2 HIF1A COMMD2 BDH2 PPP1CB SIX1 USP54 EIF3M PRELP TSC22D2 GPBP1L1 AFAP1L1 TLR3 VEGFA HEXB FHIP2A TBX3 TP53INP1 CALCOCO1 HNRNPK VEPH1 ZNF532 CD200R1 RAI14 SIX6 H4C5 ARHGAP5 ZBTB24 PCM1 HMOX1 NCKAP5L C14orf39 TSHZ2 PRICKLE2 ASF1A NDUFB9 NCOA7 GCOM1 TBL1XR1 H4C2 TANK PTDSS1 METTL2B NRP2 MICAL3 TNFAIP8 SLC25A30 GSTO2 RBPMS2 COX20 STX6 NTPCR TOMM20 NR6A1 MTSS1 APC LIN7A HBEGF SACM1L DUSP1 SEPTIN7 PSMD5 EIF2D LRP6 TAX1BP1 HMBOX1 FOXN2 SLC1A4 PANK1 OLFML2A ZCRB1 MB21D2 PHACTR2 LRRC28 CUL2 ITPR2 KDM3A DCPS TACC1 ORC2 RSRC1 BSPRY RNF19A MAPK10 RARA NET1 IFIT1 METAP2 ANKRD16 RPA3 ATPSCKMT ERN1 NDUFAF6 DNAJB12 DESI2 APP PPM1L H2BC12 TMCC3 SNX14 MED30 RPS6KA5 MIOS LGR4 ENAH GFPT1 SLC22A15 RMDN3 TPT1 ABCA8 ETV1 TMEM161B RBPMS GTF3C3 LRRC8D SEPTIN6 CASP10 COG6 HECTD2 PGAP1 SYTL2 DGLUCY FBXW11 ABHD17C TMEM131L GJA5 SMIM13 HEY2 KLHL5 ABCD2 ATP1B1 TENT5C RDH10 CTNNA1 SCAF11 TMED10 ACSS3 CACNA1G RPS27L SLC44A3 EPSTI1 LRRC17 ERVMER34-1 APOLD1 RGL1 RPL5 ALG2 C1D ENO1 TJP2 ESCO1 DHX40 ZNF622 NUDT15 PPP1R3C FZD1 NOTCH2 FBXL13 KDSR TBC1D31 HINT2 NFIA FAM149A GRIA2 CDK5RAP3 GRHL2 DNASE2B SLC25A26 FNIP2 CENPK HMGN4 ISL1 PDE3A IRF6 CFAP95 GJA1 IGFBP2 INPP1 COMMD3-BMI1 SERPINB6 TRIM44 PPP3CA TMTC3 AHI1 PIN4 FRMD4B BOC FRZB ACOT11 CCDC6 SLC1A3 PEX3 SNX18 FAM168A HEBP2 HOXA6 PAWR LEPROTL1 TNRC18 MYOM1 FAT4 OBI1 CAPN14 GNPDA1 C15orf62 ETFA FCHSD2 BET1 EMC2 GRIA1 PIK3R1 CD109 ABCC9 CLIC4 CCDC59 KLHL8 ANKRD1 CLCN6 ANXA7 MPDZ KCNJ16 ME3 TMEM178A TMEM74 MAPK8IP1 PRDM8 CCN1 PLAAT1 PEX2 SEPTIN10 MRPL13 ETS1 DNAJC6 CALHM5 GNAQ EBF2 RHBDD3 ALX1 LRRC1 ZNRF2 PRPF40B ABHD10 ADORA2A DGKH HMGCR H2BC14 FRYL TRA2B ASNSD1 FSCN1 SCRG1 TMEM9B FAM229B FZD5 POP1 DKK3 H1-1 CXCL3 KLKB1 CLDN23 DDX20 KCTD12 PTCH1 KITLG TMEM252 RIMOC1 KCNJ5 HIVEP2 COMMD6 CERS6 SLC16A12 COL15A1 GRK5 SPRY2 TSEN15 STARD13 TNKS SKIL HOXA2 LDLRAD4 ZBTB1 MOXD1 C9orf72 FZD8 PIP4P2 SH3PXD2B NAV1 ADAMTS9 SNX11 CORO2B MNS1 FAM13A ENPP2 TSLIG3A RNASEL BHLHE41 TENT5A HECW2 AKAP6 EBF1 SH2D7 ASAH2B IL17RD SLC26A4 GORAB ATP2B4 CREBRF TRIP4 RMI1 ENOSF1 EEIG1 PDGFRB CALHM6 SLC35F1 APAF1 SEL1L3 SNRPD1 ZNF510 LYZ CYP2R1 APIP UCHL3 EIF5A2 HECA DENND1A BMP2 USP25 SLC39A10 CPEB2 TIMP3 FKBP14 FKRP ALPK2 CCT5 HMCN1 MYL12A MTHFD1 EML6 ADCY5 GEM MAPRE2 TLR10 SAMD4A SMIM43 EIF2A WBP4 HOXB7 ANAPC16 RBMS3 SENP1 CRYBB1 ZNF703 C14orf93 ZNF365 RFC3 GOLPH3 NTN4 SOX2 NMT2 ISOC1 SLC9B1 SKP2 FAM114A1 PTPRM REPS1 SOX5 TARBP2 SLC38A1 ITM2B RGS16 UBE2D3 VPS4B CSRP3 ZNF697 ENOX1 GPHRB DTWD1 NIN IMMP2L SMIM2 RUSC2 EWSR1 FRMD4A HNRNPU GPRC5A MTDH KIAA1586 C11orf58 DUSP4 TEX2 MICAL2 TAF11 PAG1 AGTPBP1 EXTL3 MRPL35 C3orf70 ACTL10 RMI2 RNF13 FOS TRIM32 SGCE ERMAP OBSL1 COLGALT2 TMEM167A PYCR2 MOB3B STRBP CCDC150 KCNQ5 FLRT3 AQP4 NABP1 DDX47 PIF1 ECD ATPAF2 MCU OXCT1 TBC1D4 POLR3A FHIT SLC38A6 RGCC GSN HMGB1 POC1B-GALNT4 C14orf119 PDSS2 H4C3 PPID SCFD2 PACC1 COL12A1 MCM5 PMP22 TBX15 IFI44 NQO2 SENP6 FBXL7 PELI1 SH3PXD2A SNX4 H2AC7 DCAF7 HOXA11 BLVRB NUTM1 PDIA4 MTMR11 GPR21 PTPRR RNF144A DARS1 NTAQ1 RIPK1 MEOX2 ADM TMEM217 LACC1 MAP3K12 NHSL1 RUFY4 MAGEF1 PARVA PLIN2 STRN4 HEY1 ANXA2R BZW2 MTRF1 SSX2IP GMPS FDX1 NR3C2 CA2 TMEM154 CCKAR JARID2 FAM174B PTCD2 BASP1 C4orf46 BACH1 ITPRIP ITGA9 RGMB TWF1 RNFT2 SP1 SMIM20 PHLDA3 PTPN1 ZIC5 CTDSPL AAGAB PPP4R1 PGF ACTB DIS3 PTPRO UCHL1 FST XPO1 MRC2 WBP11 CDRT4 ZFAT MAP1B NUDT6 PLD1 EPB41L4A AUTS2 AIG1 DBF4B COPS5 RPP30 LIMS1 FZD7 PIGF NIPAL4 RC3H2 METTL6 TBX5 TNFAIP3 VGLL4 LSM1 RETREG1 FNDC3B ZFR PPWD1 TIPARP BOD1 KPNA3 KIAA0408 TRAF3IP2 ZNF462 SPRY4 CYP24A1 ANXA5 SMG5 MTHFD1L TAF7 EML4 ARSG MGP SLC28A1 HS2ST1 RRS1 DNAJC8 GREB1L SH3TC2 CHL1 VPS45 TMTC2 FBXL5 DCAF6 HAS2 INPP4B DPYSL3 CYCS LPP MRPS6 NSUN6 TLE1 MARCKS KPNA5 GNG2 CAPSL SPG21 FGF1 HSPA2 TAPT1 CCDC122 MAF GAS1 HOXD13 FBN1 PSMB5 SGMS1 POLR2M DNM3 CYRIB STIM2 OSBPL8 E2F1 BMPR1B ANGPTL2 WSB1 CHST11 FIGN CRTAP C12orf42 ARL6IP6 TDP1 ZFP36L2 HOXD10 SETD7 KATNAL1 DYRK3 UTS2B LETM2 MBOAT4 PLEKHA7 CCN2 PRSS48 ATP5MC2 PDLIM3 AFF1 CHST2 NPAS2 COL4A2 SVIL SPRING1 CSNK1A1 CD44 ST3GAL1 BCL6 FGFBP3 TTC7A GPX8 CYYR1 IDNK CLMP CETN3 ANAPC4 SMC5 RBM25 FOXO3 CCDC7 TMEM65 MAN1C1 SAP30 CEP63 PTPRJ LUZP2 PRKCE NEDD4L KBTBD6 SMIM19 E2F3 NAALADL2 MIB1 SERTAD2 PYURF EDEM3 LIMD1 HIBCH HAUS4 HOMEZ TOM1L2 HTATSF1 HSD17B11 CIMIP6 TXNDC8 LHX9 GNAI1 APOL6 SP3 CSRNP3 CNRIP1 TFEC ERCC8 HILPDA TXLNB PCBP1 TBC1D2B GMCL1 SKIDA1 PRPF39 CCDC175 SIPA1L1 LRMDA CA8 EPS8 SETD9 FREM1 HGD SASH1 TSPAN13 NDUFAF2 MGST1 LPXN CDKN1B SEPTIN11 RBM12B RAB1A IMMT CHPF SORBS2 EHD3 FAM13C TSC22D1 AKIP1 SLC25A28 MTRFR VWA8 H1-4 LRP12 TSC22D3 DDHD2 ODF2L PBX3 PDCD4 RPF1 FAM133B SV2A GPRIN3 PGM1 IFI44L OAZ2 FNDC5 CCT2 CAVIN2 UBA3 TAGLN3 PRKRA POSTN BCAS1 CAND1 CASP12 RASGRP1 ZNF79 NCOR2 CXADR TBC1D9 GUCY1A1 TGFB2 CAV1 DIPK1A LEKR1 GIN1 SMPD2 MYO1B SHROOM3 POLR3G ERVFRD-1 ADAMTS6 ANKRD55 ADAMTS1 TRAK1 SYCP2L SPRED1 ONECUT1 PEG10 MKKS RASL11B CMAS

Column: aging-13-203194-s004.xls-Region-Associated_Genesets-ADULTBIASED_Regions_ADULTBIASED_Promoter_Intersects
Caption: in adult (top) or fetal (bottom) tissues. First five autosomes shown (see Supplementary Figure **2**)
Genes (326): KRT6A LTA RASAL3 KRT78 UGT1A3 ZBTB46 PCP2 TGM6 KRT20 LRFN1 ITGAE KRTAP10-10 CLIP4 SHANK2 CST9L KRTAP10-3 NCF4 SNAPC4 KLK13 ST18 BOD1L2 OBP2A GP9 TCL1B TGM5 LAT MLN WDR88 INSL3 CEP290 CCL16 KRT10 NPAP1 CIMIP2A CYP2A13 TUBA3C ZNF716 RSPO4 OR1N1 TPM4 FTCD PROZ FBXO39 OR6B2 KRT73 ERN2 SPATC1 LY6K CD70 KRT34 SNED1 TPSD1 TMPRSS6 KRTAP10-1 CARD14 ARRDC5 KCNG2 UGT1A6 UGT1A5 OR2M4 KLK6 KRT6C GJB5 PSG11 SIGLEC14 MLXIPL RNF151 LAIR2 SOHLH1 KRTAP10-9 ACER1 LAT2 PVALB CAMSAP3 SLC26A1 GAL3ST2 IGFN1 TARM1 PHACTR3 SPMIP9 NAALADL1 SLC1A6 CASP14 NPC1L1 MBD3L1 HBM SEMA6B FAM209B OR10H1 CYP11B2 OR1G1 GAB4 ITGAM CYP2A7 TPRX1 HCAR3 SLC13A5 PADI3 VSTM1 KCNA7 ACAN C20orf202 CIB3 TPTE2 OR2AT4 XCR1 PSG5 APBA2 TSSK2 IFNL2 ZBTB32 MUC5B CRX RGS12 MYO1F OAS1 TMEM270 GTSF1L RASGRP4 AHRR MUC17 TMEM132D KRT3 MIOX TRIML2 CCT8L2 PAEP CCDC154 SPTBN2 HCAR2 KLK7 ALOX15B SEMA4D NOS1 KRTAP10-5 ANGPT4 RIMBP2 MUC16 GPR142 DPP7 KRT1 ACTL9 DNAH17 BPIFB1 DOC2A OR10H5 CHID1 APOF KRT2 VPREB1 SPACA7 PLIN4 RDH8 KCNG4 PPP1R27 KRTAP5-6 ZNF536 PRSS22 LAIR1 SIGLEC8 KRTAP4-11 CCL25 BPIFA1 TNF CST11 LY6G5B MRPL28 ZFP92 IL2RB OTOP1 SERPINA12 CEACAM3 CSF2RB SIGLEC9 NCR3 TM4SF19 HLA-G CSTL1 PPP2R2C PLK5 SIRPB1 OR7A17 CST4 OR2G2 MAN2B2 PSG6 TMPRSS9 SLC13A2 TAF1L IFNL1 PADI1 TMEM132B SIRPD NLRP9 KRTAP3-3 PADI4 SLC22A12 LILRA1 TCP10L TUBB3 PCBP3 CCR6 CYP4F22 NPBWR2 LGALS16 AIPL1 SEC14L3 PNPLA5 OR2T1 TEX29 TEKTL1 DPRX RETN CD19 KRTAP5-1 OR1I1 CYP4F2 HK3 OR7C2 PSG4 SLC25A41 BPIFB4 OR6F1 PSG1 ASGR2 KRT33A POU5F1 PI3 FSD1 TP53TG5 KLK9 CABP5 ITGAD KRT76 PSG9 BPIFB6 IGLL5 ATP12A TCL1A BTNL8 RYR1 GNG7 DEFA5 C3orf22 CNFN PTX4 CDRT15L2 GSC2 PNMA5 TBX1 SIGLEC12 CLEC17A SPN SLC5A5 CYP2F1 PLA2G2C SCGB1D2 SAA2 ZG16B KRT71 CRYBB2 OR1M1 TGM7 OR7D4 TACR2 TMEM184A UNC13A CST1 HBZ CYP2A6 SLC6A18 FCN1 GPR179 AIFM3 PPP2R2D GPR132 LST1 ELFN1 PRAME OR10W1 FADS6 ADA2 GP6 SPINT3 BPIFA2 BPIFA3 CGB7 KRT84 MROH2A ZNF280A KRT77 ABHD16B APOBEC3H TRPM1 TMEM215 OR10H3 OR10H2 CEACAM7 GML LPO DGKQ CST7 MUC2 FCER2 KIR2DL3 PAX2 SLC22A6 NLRP13 CD209 PLA2G2F CD6 CST2 ZNF541 MAS1 CPXM2 TDRD12 GLP2R MYADML2 CA5A KRT74 KRT82 CLEC4G MYEOV JSRP1 IFNL3 KLHDC7B

Column: aging-13-203194-s004.xls-Region-Associated_Genesets-Young-Adult_Regions_Young-Adult_Promoter_Accessibility
Caption: in adult (top) or fetal (bottom) tissues. First five autosomes shown (see Supplementary Figure **2**)
Genes (383): CMIP PALM SOX7 TSNARE1 DOC2B SS18L1 MRPS34 MISP FBXL16 GAA SPATA33 FAM20C KISS1R METRN COL6A2 HHIPL1 SCRIB NOC4L ADRM1 UBE2J2 DENND3 TIMP2 HBM EIF3B NPTXR SEPTIN9 POLRMT ATP2A3 KCNH4 TSR3 CCDC137 GIPC3 A4GALT CASZ1 TFEB ADAP1 EXD3 FSTL3 INTS1 HMCN2 GPR35 ZFPM1 JMJD8 TUBGCP3 APC2 TMEM86B CABLES2 PPP2R2C ZNF556 PGAM5 PWP2 DGKQ RNF213 LINGO1 TNRC6C EXOSC4 PRPF6 CTBP1 NKD2 CTU2 TLE2 UBE2I INPP5E LTO1 KREMEN2 DIP2A ZNF75A PTPRN2 PCMTD2 BAK1 GGT6 EVL BRD1 TELO2 RUFY1 FGF22 CNPY1 STX16 GEMIN4 JPH3 DCUN1D2 RAPGEF1 BSG GINS2 CHD5 CHSY1 UNKL STMN3 DOHH DOT1L R3HDM4 SLC12A5 RRP1B RTEL1 SCRT1 DNLZ ARFRP1 TMEM175 PPP6R1 ZGPAT CHMP1A TMEM238 MAPK8IP3 TNNI2 ADAMTS2 UBE2G2 OPRL1 AP2A2 TRIP13 PRDM16 PDE9A IDUA CUL4A ATP8B3 HDAC11 FUOM TCF3 BHLHE23 POLR2L CELSR1 UBAC1 CCDC154 MAN2B2 ATP11A FBXL6 IER5L PFKL COX4I1 SLC52A2 ITPK1 RPS6KA4 SLC45A4 METRNL PHRF1 HPCAL1 RASGRP2 GAK PDE6G HCN2 AGPAT2 SLC2A4RG MPPED1 FGFRL1 VPS28 NKAIN4 ARID3A TIGD7 PDGFA TRAPPC10 FOXL1 RAB11FIP3 CAPN15 MFNG ENDOV OAZ1 GRIN3B GPAA1 ARFGEF2 MAFA CALY MMP25 PRRX2 EEF1A2 GMEB2 FN3KRP OLFM1 STK24 TFDP1 NACC2 MICAL3 SPG7 AGPAT3 PREX1 ADORA2A ABCA3 P2RX2 HOXB8 NPTX1 OXLD1 GPC1 SAMD10 SHANK3 AMH LSM7 SPON2 TLCD3A PHACTR3 MECR ZNF580 ADNP2 ABCG1 ERICH1 NCOR2 BIRC5 PSMA7 POLE CATSPERQ ZNF581 TRMU ADCK5 PCID2 SLC39A3 AIRE GNG7 EEF2 INF2 LMF1 WDR24 SHISA7 SNAI3 GOLGA3 CACNA2D2 SDC3 MED16 PWWP2B MRPS18A TONSL SRRM2 BRD9 NRBP2 RER1 PMPCA ELFN2 NRXN2 FBRSL1 ADARB1 RXRA DDX51 CELF5 FOXF1 CSTB COX6B2 GAS6 RGS19 SLC6A3 PKMYT1 ACTG1 ELFN1 LCNL1 SLCO4A1 GATA5 TBL3 PIEZO1 ZNF423 RAB40B MAD1L1 PRKAR1B MAEA CDT1 FAM53B CFAP410 GID8 LINGO3 TRMT2A ACSF3 BRF1 MRGPRE C10orf105 RNF166 NLGN2 BRSK2 TOLLIP COL23A1 KCNQ2 GNPTG ENGASE COL20A1 ZCCHC14 APBA3 COX19 NUDT1 APOBEC3B SLC6A7 SLC35B2 SORCS2 CDH22 EME2 RTL1 SLC9D1 ZNF778 MCF2L LMTK1 TAFA5 NFIC SMAD7 MAFK PSAPL1 SIGIRR DNMT3L RASA3 CACNA1H TMC8 TPRG1L ZNF205 PEX10 LFNG CDH23 DIDO1 PKP3 RASSF7 RRP1 HSF1 CYC1 TPRN SIK1 ZSCAN10 SYT5 GLOD4 MYO18A SIRT6 MOB2 SLC19A1 CHRNA4 IL17REL TMEM255B ZBED4 WFIKKN1 DGAT1 COL18A1 WDR18 ABCA2 MYT1 PXMP2 HSBP1L1 DLX4 TCF15 DIP2C TSPAN9 SLC38A10 BRSK1 CAMSAP1 NXN TSPAN4 SNX8 CDKN1C FSCN2 QSOX2 GPR146 SLC66A2 LSM14B NKX6-2 TMEM203 EMX1 IL11 CDC16 PGAP6 NOXA1 CBFA2T3 NPLOC4 ATAD3B ARFGAP1 NDOR1 MORN1 ENTR1 C21orf58 C19orf25 FGFR1 PCNT MOV10L1 DIO3 SOX1 ARRB1 EPPK1 SAPCD2 BAIAP2 FAM53A ZNF784 SOX8 HBQ1 SUMO3 PAQR4 MTHFSD NME3 COL6A1 SBK3 EMC8 SEZ6 CSNK1D CLCN7 PLCH2 C2CD2 ZNF707 HSF2BP

Column: aging-13-203194-s004.xls-Region-Associated_Genesets-Old-Adult_Regions_Old-Adult_Promoter_Accessibility
Caption: in adult (top) or fetal (bottom) tissues. First five autosomes shown (see Supplementary Figure **2**)
Genes (226): BFAR WDR59 CLEC17A C9orf152 WIPI1 MAPK10 KMT2E TNFSF14 CAP1 PSG5 C8orf44-SGK3 GPHRA ACAT1 BCL6 MC3R ACTG2 CYP2A13 FKBP5 OR7G2 FETUB TUBA3C CCL16 PSG9 TNFRSF17 OR51T1 GADD45A EFCAB5 SLC11A2 VXN KRT16 CPA6 SVOPL OR2L3 IGFL2 OR7D4 KIR2DL3 PPP1R17 RBAK-RBAKDN CDH9 TNC PPP1R3C CST5 TGM6 AGBL1 KIR3DL2 ANTXRL DOP1B AFG3L2 VNN1 CYP2A7 PSG6 CYB5B PBLD STAG1 HCAR2 PGRMC2 SLC5A1 HAUS6 NPAP1 CCR1 SOHLH2 HCAR3 MYBL1 ZNF439 DIABLO NNMT SIGLEC9 VPREB1 HAVCR1 ZNF182 DAGLB ABHD17B ACSM5 MUC17 ZNF595 PNRC1 VCPIP1 ZNF736 TRUB1 DOCK8 KRTAP13-4 CUTC ZNF823 TCEANC ZNF622 ZNF679 OR10W1 ADH1B RNF144B OR7C2 CST1 KRTAP11-1 RBM47 NDE1 DEFB116 SPRR4 CRNN ZNF611 SPACA5 PRELID2 CASP14 NPFFR2 ATOSB TRIM61 CNOT8 OC90 NBN KLHL38 RSRC2 POC5 KNTC1 ZNF28 BAMBI ATP6V0D2 TAF1L OR1M1 CCL3 DNAAF4 CA6 LPAR1 CYP2C18 STXBP4 ZNF600 UGP2 ZNF91 OR8B8 SLC22A10 VSTM1 TARM1 CST2 COX11 OR4N5 H2BC14 SPART PLGRKT CDRT15 ZNF714 TMEM220 IGFL1 TMEM65 ASB18 CCT8L2 CD160 ZNF85 CCL19 DDIT4L ELL2 IGFL3 HNRNPH3 CEACAM7 SLC5A11 MUC16 NFKBIA TRIM54 RAB30 NFX1 BNIP2 OR2L5 NHLRC1 EMB IST1 NLRC4 PSG11 IBTK TMEM132B SLC7A13 PRSS54 OR8B4 RSL24D1 ANO4 TENM3 SP110 OR1A2 ENSA TTBK2 OR4N4 HSPB1 BBS10 ISX OR51Q1 NLRP2 CXCR2 PPP4R2 SIRPB1 ZNF564 JAK2 DCUN1D1 CTAGE1 PABPC1 SIGLEC12 SHF SIRPD LDHA MBD3L1 NBPF1 TRIM60 OR13C2 UGT2B15 CPN1 ZNF808 OR7G1 OR51I2 KLHL24 OR1G1 FRG2C CCL24 ANKRD30BL LYZL2 ATP6V0A4 DECR1 NBPF15 DAPP1 SMIM14 OR10H1 PSG1 KRT39 HMGCS1 C9orf85 FAH AKTIP ACSM1 PTER TMEM213 SSH2 MARF1 ZNF708

Column: aging-13-203194-s004.xls-Region-Associated_Genesets-Young-Adult_Regions_Young-Adult_Promoter_Intersects
Caption: in adult (top) or fetal (bottom) tissues. First five autosomes shown (see Supplementary Figure **2**)
Genes (372): PHACTR3 GLYCTK BRD9 RRP1 TOLLIP NACC2 F7 GPC1 STMN3 ZNF580 GLOD4 ARFGAP1 PPP6R1 ANKRD24 HDAC4 FZR1 C16orf95 DGKQ PSAPL1 MAP1LC3B ENDOV RNF166 SLC45A4 DGAT1 METRN ZNF423 APOBEC3B MYT1 SMG5 TMEM190 ZNF77 NDUFA8 FBRSL1 NPLOC4 MISP CEMP1 TFF1 ABCA7 RAB20 RPL13 EVL ATAD3B ARRB1 GOLGA3 FN3KRP UBE2J2 SIGIRR NUBP2 STX16 ZNF784 DNAL4 SLC2A4RG GNG7 TSPAN9 CAMSAP1 PRAP1 COX19 WDR24 HPCAL1 SUMO3 TMEM86B ADRM1 ZNF205 PALM ICOSLG AGPAT3 SPR CSTB SLC9D1 DIP2A ZNF213 ADCK5 A4GALT SNAI3 PCNT SF1 RHOT2 PIEZO1 HBQ1 NRBP2 SPON2 HAPLN4 COL18A1 MYO18A SLC6A3 TMC6 MPPED1 PCID2 C21orf58 TPRG1L NDOR1 CELSR1 NPTX1 HBM CDH23 RAPGEF1 SRRM2 TIMP2 ATP11A GPX4 HBZ SCRT1 PPP2R2C GPAA1 CDKN1C TNNI2 TIGD7 CYC1 ABCG1 PGAM5 DOHH LINGO1 SDR39U1 TRIP13 HSF2BP SOX7 AP3D1 ZGPAT ZBED4 SSNA1 SHANK3 BRSK2 ADNP2 HOXB8 SUN1 SS18L1 NOXA1 DDX39A CACNA1H SBK3 ZFPM1 AGPAT2 DLK1 MAD1L1 RNF151 PHRF1 TMEM204 GATA5 OPRL1 GINS2 FGFRL1 MICAL3 CAPN11 ZNF174 TUBGCP3 GIPC3 MAN1B1 ZNF555 MTHFSD COL6A2 ANAPC2 DIP2C CRAT CMIP INPP5E KRTAP5-5 DNMT3L STK24 HOXA1 NFIC BRAT1 ATP8B3 GRIN3B EXD3 NKAIN4 SLC6A7 BHLHE23 MOV10L1 ACTG1 SAPCD2 SBK2 LRRC27 NRXN2 ZNF516 MED16 CLCN7 GEMIN4 TPRN C1QTNF1 ZNF707 RAB11FIP3 TSR3 CFAP410 SEPTIN9 CREB3L3 C19orf25 POLRMT PLCH2 CDT1 ARFGEF2 PSMA7 GPR132 HOXB7 HHIPL1 HAMP PWP2 CHSY1 MRGPRE SIRT6 LTO1 PAQR4 DNAJB8 QSOX2 ELANE TSPAN3 ZC3H18 LSG1 TPD52L2 PDXK ZNF581 HDAC11 MOB2 SNAPC4 DBH TCF3 INPP5A SLC52A2 FBXL6 SLC22A31 DNAAF3 ENGASE ELFN2 WDR4 RHBDL1 FAM174C FSTL3 NPBWR2 SCRIB CCDC154 TMEM175 MAEA BRD1 MFNG C2CD2 INTS1 RRP1B KCNH4 ADARB1 SOX8 RPL28 RTEL1 CARD14 ZNF75A UVSSA TSNARE1 RPS6KA4 MECR SOX1 ARID3A PTBP1 PTPRN2 YJU2 MORN5 FBXO31 UNKL ISOC2 SLC6A12 MORN1 PDE6G CSNK1D PCBP3 TRAPPC10 TLE2 NME3 GAK LSM7 C16orf90 FGF22 F10 TALDO1 SNX8 DDX51 RUFY1 APBA3 TCF15 FAM53A RGS19 DECR2 BRSK1 RNF213 NCOR2 SLC35B2 EEF2 STK32C PCMTD2 MCF2L CAPN15 FAM20C ZNF787 ADORA2A CELF5 KRT78 SPATA33 TLCD3A NPTXR COX6B2 PGAP6 RP1L1 NUDT1 DLX4 ZSCAN10 LMF1 MUC5B SUN2 MEIOB UBE2S KLHDC4 ZBTB46 MRPS18A CCDC137 NOC4L MRPS34 VPS53 CTU2 DCUN1D2 PDE9A BAIAP2 EMX1 C17orf107 CDC16 DIO3 SMAD7 SYT8 ZSCAN32 PEX10 CALY SPG7 SAMD10 ZNF778 TMEM203 R3HDM4 RPS3 RASSF7 SYT5 COL23A1 STUB1 AP2A2 TEX19 FBXL16 CCND1 IRF7 GNPTG HSPBP1 PKMYT1 CACNA2D2 HSF1 TMEM238 TBL3 RER1 PRKAR1B COTL1 FOXL1 CHMP1A COL5A1 GPR146 IDUA IL11 BRF1 OXLD1 TONSL ADAMTS2 PEAK3 SLC66A2 PXDN MAN2B2 WDR18 CTBP1 KISS1R CNPY1 ARFRP1 SLC25A42 TMEM255B

Column: aging-13-203194-s004.xls-Region-Associated_Genesets-Old-Adult_Regions_Old-Adult_Promoter_Intersects
Caption: in adult (top) or fetal (bottom) tissues. First five autosomes shown (see Supplementary Figure **2**)
Genes (49): KRTAP13-4 KRT33A OR4N5 TMEM220 TGM6 CDRT15 WDR64 RFC5 TUBA3C CCR1 CCT8L2 EMB KRTAP11-1 TRIM60 OR7D4 CDH9 SERBP1 IGSF6 OR7G2 ZNF714 MC3R MAPK10 VXN CPN1 CEACAM7 IGSF22 A2ML1 SOHLH2 LPAR1 CYP2C18 TMEM132B SPRR4 CST1 PLGRKT TAF1L MYH8 OR10W1 SLC30A5 ZNF564 PSG5 OR10H1 PSG9 TNFSF14 ADH4 FRG2C AMZ2 HAO2 ZNF91 TAF4B

Column: aging-13-203194-s003.xls-Methylation_Sites_Analyses-Unnamed_4
Caption: eight distinct primary tissues (spleen, lung, muscle, stomach, kidney, brain, heart, and skin; see **Supplementary Table 1**)
Genes (171): DKK3 QNG1 TLCD4 ALOX12 CLOCK ZMYND8 CCDC198 PRKG1 GAP43 KCNC4 KLF14 LOXL2 SDC2 SPATA18 OR5V1 KLF2 NDST3 NT5DC3 PRDM12 ZNF287 PDLIM5 CA3 CSPG5 GALR1 SFMBT1 RHBDD1 BAZ2A DOCK9 PATE1 CFAP20 KCNC2 TMEM234 FEM1C TCF15 MUC17 TMEM263 C9orf85 CD79A KDM3A SFRP1 SEC31A FMC1 IL36RN PPP1R16B NRDE2 CHAF1B ARHGEF18 HOXB4 CCL7 STRA6 GRIA2 CELF6 USP10 GPR15LG CDH1 REEP1 NEU2 SCGN SCD5 MYOZ1 RPL31 KRT33B GRWD1 MCAM BIK PDGFB POMC CEP41 COLEC10 LTK GLI2 TMEM121B NHLRC1 FGF18 RASSF5 RBPMS CRAMP1 CENPF MGAT5 VGF PLK1 CEMIP DOLPP1 ZNF70 PDE4C WFS1 CCR10 TBX5 C6orf15 BASP1 ARSG RFC3 DNASE2 CAPZB DCHS1 TIPARP LGI3 SPG11 ADHFE1 DEPDC1 LHCGR ANXA9 NCAN SNX9 CYFIP1 PTPRK EIF3M SNX8 UROS LAMA3 CATSPERG C8G ZNF438 DDR1 ELP6 FOXE3 SLC28A2 TRIP10 HSD17B14 PAPOLG GPR25 TFAP2E TNFRSF13C DPP8 NR2F2 HTRA2 PITPNM3 PAWR RIPPLY3 CIB2 PTGER2 DNAJB13 SMARCAD1 LTBP3 DIRAS3 JPH3 PIPOX NOX4 THUMPD3 NDUFA3 DAW1 KLK13 CXADR TUBB2B LYPD5 ZNF177 DDAH2 SEC61G HMG20B RAPGEF1 TJP1 KHDRBS2 CCNF ZNF551 CXCL16 ARHGEF25 PPP1R14A B3GALT6 PPP1R17 ABCA3 HR DGKI BNC1 FZD9 CEBPD TNP1 DEFB127 YPEL1 SYNE1 GPR68 ARL10

Column: aging-13-203194-s003.xls-Methylation_Sites_Analyses-Unnamed_10
Caption: eight distinct primary tissues (spleen, lung, muscle, stomach, kidney, brain, heart, and skin; see **Supplementary Table 1**)
Genes (140): KRT20 CRADD SSRP1 LARP6 MIB1 HCRTR1 PRKAA2 FAM241B MRPL38 VPS18 CD274 NAXE TXNDC15 ST3GAL4 ACOX1 PDK4 CHI3L2 ALKBH3 UCKL1 TANGO2 RPS6KL1 EPHX2 SLC22A13 ABHD14A NHERF2 SLC14A1 DNAAF1 SELP E2F2 NPR3 ACCS NAE1 PLK2 NDUFA13 AFF1 CBX7 GRIN2C PRKG2 ZHX1 MRPS21 PDCD6IP NCAPD3 AKT3 P2RX6 SLC36A2 FES PGLYRP2 EVA1C NDUFS5 RASSF4 IL6ST ESYT3 MGP ACAP2 TBC1D23 HOXB8 SOAT1 HRC CASKIN2 XIRP1 FAM3C TNFSF13B COL8A2 CCDC185 LZTFL1 TEX264 TOM1L1 ZBTB5 GJD4 ABTB1 MYBPC3 MN1 STX10 CHST3 ACOT11 AIG1 FAM50B RXRA CLCN2 PPP1R12C PRPF8 NAT10 TIMM17A EDARADD GLO1 CD164 SNRPB2 ELAC2 LGALS1 A1BG FBXO28 MPI LAG3 ATPAF1 KPNA1 ALDH3B1 GALC NLRP8 ZNF597 CCDC78 BBS5 GOLM2 KCTD18 CDCA2 ASTE1 IPO8 ENPP2 P3H1 ITGA2B NTSR2 GABRA4 CYP2E1 BIRC2 UBE2V1 SLCO3A1 SCAP ZNF219 CLEC3B OSBPL10 SMIM19 ZBTB16 PUM3 GLB1 MAP3K5 TBATA ACY1 GNAS MLLT6 MBNL1 MAPKAP1 UNC79 CSNK1D BCO1 ERG FXN SGCE RSPRY1 DST CCL27 SLC66A2
